Paper: PMC12891024
Gene lists read by software from the paper's tables and supplementary files (Rummagene). Names were converted to human gene symbols, whatever the organism studied; row order is not kept.

Column: 10753_2025_Article_2416.nxml-Table_1-Prime_name
Genes (6): IRF3 STING1 CXCL10 IL6 TLR9 TBK1
